Source: Rummagene, which extracts columns of genes from supplementary tables. Genes are given as human symbols even where the study used another organism, and not in the table's order.

Genes (13): ACTB CDH1 CLDN5 CTNNA1 CTNNB1 GAPDH JAM2 JUP MARVELD2 OCLN TBP TJP1 VCL
Column: main.nxml-Table_3-Primer1

Paper: PMC12523081
